Paper: PMC8717385 (part 2 of 2)
Source: Rummagene, which extracts columns of genes from supplementary tables. Genes are given as human symbols even where the study used another organism, and not in the table's order.

Column: ao1c04688_si_003.xlsx-This_syudy_and_R_Finkel-Table_S5_Proteins_identified_and_differentially_expressed_in_the_comparison_study
Caption: ao1c04688_si_003.xlsx
Genes (92): NPC2, MSN, CFL1, FBN1, ROBO1, PARK7, SH3BGRL3, KRT10, CAST, CALR, YWHAZ, P4HB, PLXNA1, GALNT2, WARS1, B2M, SOD1, PRDX2, ALCAM, FKBP1A, PLXNB2, IDH3A, MRC2, GAPDH, DAG1, C3, TLN1, LRP1, KRT9, KRT1, GSN, ACTN1, SPARC, LTA4H, CTSB, CDH2, PRCP, GOLM1, PGD, MCAM, ALB, PSMA1, ENO1, COL6A1, SH3BGRL, VCL, NAGLU, PFN1, PRDX6, LMAN2, PPIB, ITGB1, EIF5A, APP, NME1, CLU, GSTO1, PEPD, MDH1, RPS27A, BASP1, COL1A1, ALDOA, COL5A1, HPX, FLNB, PDIA3, PSME2, NCAM1, HSP90B1, PGK1, TF, GSS, HYOU1, PPIA, GGH, HSPA5, LAMP1, LDHB, S100A4, TPM4, HSPA8, TNC, COL3A1, CAT, FN1, TAGLN2, H6PD, PRKCSH, TKT, ALAD, FTL

Column: ao1c04688_si_003.xlsx-This_syudy_and_R_Finkel-Unnamed_1
Caption: ao1c04688_si_003.xlsx
Genes (50): PGK1, CILP2, GSN, IGFBP6, SERPINA10, QSOX1, PARK7, PEPD, INHBC, ADAMTSL4, THBS4, F13A1, VTN, ALPL, CP, CTSD, CRP, COMP, APCS, LUM, CA2, CST6, CDH13, CD93, PROC, NCAM1, F13B, ISLR, C2, OMD, COL6A3, TNXB, CKM, AGA, HBB, DPP4, RPS27A, C9, LRG1, MRC2, FCGR3A, COL2A1, CRTAC1, CLEC3B, S100A4, CFI, NEO1, PRG4, HBA1, SPP1

Column: ao1c04688_si_001.xlsx-T2-Unnamed_7
Caption: ao1c04688_si_001.xlsx
Genes (305): PQBP1, TUBB3, DPCD, POMP, DCP1B, DCP1A, NUDCD3, TPM1, ERP44, VDAC1, TPD52L2, SETD3, LIN28A, LLGL1, SARNP, EIF3B, NDRG3, FAM50A, CCDC6, CAPG, HNRNPD, STUB1, SMYD5, PPP1R14B, NUBP1, TPP1, CBX5, ACADM, SEC24A, CHMP2A, LSM7, NRBF2, CZIB, SRP14, HSP90AB1, CHMP5, NACA, GPX4, PIK3C2B, RAD23A, EMC8, RAB7A, ITIH4, VCP, UBAP2L, FOXK1, UBE2K, LRRFIP2, MRPS2, NSRP1, MCM7, PRCC, PKM, RANGAP1, DNAAF10, TES, ASH2L, MXRA7, PRPF4, OGFR, MRPS26, RBMX, GMPPA, YJU2, PARD3, RABEP1, MRPS33, GPC1, ARSK, ZMAT2, TIMCC, RELA, DNM1L, UHRF1, HMGB3, HTRA2, HMGA1, GPSM1, HMGN5, PRKAR2B, FUBP1, GNG2, LGALS1, NEBL, LRWD1, LARP7, WDR77, DCAF7, FSCN1, CIRBP, UBTF, ACLY, SEC13, SRPK2, MCM4, MANF, AS3MT, TPM4, RPL23A, PSAP, DHODH, PPIF, CLIP1, DNAJC8, SOD1, MDH2, PCYT2, RACGAP1, PAPOLA, PPIL4, YTHDF1, HMGB2, CALD1, PPP6R2, MPHOSPH8, TLE4, SEC16A, NOLC1, RABGAP1L, RWDD4, HAX1, ETFA, OAT, MCTS1, PPP1R2, GNPAT, CFI, ATP5IF1, FTSJ3, HMGA2, PCNP, NUCKS1, LDHB, RPS2, TFG, RRP15, SLC2A1, MRPL47, STMN1, DPF2, HSDL2, PTK2, EIF1B, CHMP4B, ECHS1, RPLP0, SYAP1, ADD2, TATDN1, CHTOP, POLD2, CEP43, NDUFAF4, MRPL12, RBMXL1, COG5, STK4, HNRNPC, PCF11, TDP2, IRGQ, ENSA, EDC3, ALYREF, GDI1, RALY, ILKAP, BROX, GSTK1, EIF3J, PABPN1, BAG1, MRPL1, SNX27, BTF3L4, HSPA9, ERCC5, BOD1L1, NSFL1C, ITSN1, PPP1R12A, NME7, SET, ASAH1, IDH1, DIABLO, MIX23, NAMPT, NUCB1, CAMK2G, EXOC8, BCLAF1, GNB1, POLD1, HSPE1, FUS, RNF41, DAGLB, MAPRE3, SEH1L, HMGCS1, HSPA14, UBE2H, C5orf22, ARGLU1, TCEA1, GM2A, TNS3, ACAT2, PDAP1, CLVS1, RAVER1, SLC1A5, ACTB, ZC3H15, ARK2N, IMPA2, RTN1, EFHD2, CTSA, MFGE8, SYT1, LAMP1, SCPEP1, DIMT1, ACTR3, RPL38, RAB5C, PLEKHA6, TOX4, PSMC2, KDM1A, METAP1, TUBA1C, UMPS, SCLY, C11orf58, TPBG, SURF6, TBCA, TUBB, EDF1, PRKRIP1, ZNF207, ATP5PD, TIMM44, TRAPPC1, AUTS2, APP, HNRNPUL1, RBBP5, PPP1CC, HNRNPUL2, ABCF3, SRSF5, CHCHD3, SAMD4B, HGS, MTAP, HTT, SNF8, AK2, CLP1, RAMAC, FADS1, RFC2, LDHA, PDCD5, FAM107B, PUM2, VDAC3, MVK, BDH2, CHN1, FBXO22, SLC2A3, SNCB, NIBAN2, TUBG1, NLE1, CTSD, RALYL, CCDC43, AGPS, CACYBP, MCM3, LRRC40, RPS15, TFAM, RRM1, DNTTIP2, EIF3G, CETN2, UQCRC1, DSP, VPS26A, PPP1R7, DAP, SOX2, GTF2A1, PIN4, PDXK, CDV3, DBI, TMX3

Column: ao1c04688_si_001.xlsx-T3-Unnamed_7
Caption: ao1c04688_si_001.xlsx
Genes (275): IMPA2, HMGCS1, NCALD, RDH13, DDX41, DBI, TMSB4X, ACTN1, SLC12A2, PSMC2, GM2A, KRT10, H1-2, PLEKHA6, TJP1, PGM3, DNAJC9, PRPF40B, FBLL1, FXN, YPEL5, DAP, LYRM4, PGK2, EDF1, MRPS31, MRPL23, PRPS1, TMSB10, MACROH2A1, H1-4, TPP1, NDRG3, RBMX, CELSR2, NIBAN2, BAIAP2, CDH2, CTSB, CTSA, ACTB, GPC4, L1TD1, RPLP0, ACAT2, RPL23A, NES, TSC22D3, MRPS6, RPAP3, RBM3, AK2, PAIP1, UBAP2, DEK, LUC7L, NUCLEOLIN, DPCD, PTP4A1, VDAC1, CAST, PHB2, RAB21, RAB1B, GID8, SSBP1, MAPRE3, PBX1, H1-3, VCP, ASAH1, PPP1R12C, CAMK2G, BAG1, GDI1, HDDC3, TMA16, CHTOP, RCOR3, EIF1B, GPI, ARSB, ARPC1B, H2AC21, MRPL55, RALY, GSTK1, PPP2R2A, HADHB, NDUFB10, DNASE2, ANXA11, BDH2, LAMTOR5, PTPRS, OSTM1, NXN, RBBP5, GMPPA, RTF2, IDH1, BTF3, OAT, PHOX2B, SRSF8, TBL1XR1, SUOX, TPM4, H2BC18, TPM1, PTK7, HSPA9, DNAAF10, TACC2, H2BC12, ERCC5, RAVER1, MRPL47, BAIAP2L1, CRABP1, ATP5F1C, PRPF4, NDUFA8, ASRGL1, MRPL1, H2AC20, IMP4, FSCN1, CTSD, LARP7, H2AX, MIS18A, NRF1, FAM221A, NEBL, CPVL, UBL5, NAV1, EVL, HSP90AB1, NUBPL, TLE4, RAB5C, BUB3, HNRNPAB, DNAJA3, HMGB2, MAP2, RAB6A, ARGLU1, METAP1, HNRNPH1, FAM114A2, BPNT1, CIRBP, RPS24, FTH1, SNAP29, ALDOA, PPP6R2, TCEA1, HNRNPD, MANBA, HMGB3, AGA, MRPL12, DTD1, SRSF6, NUP98, RAP1B, ATP6V1A, BAX, MDH2, PRKAR2B, BCAT2, RBP1, CAP1, PDCD6IP, DDA1, AIMP1, AGL, EIF3E, AP3S2, BUD31, SYNJ1, RPS18, SNRNP40, SORD, RABL6, AHSA1, WDR47, CHMP2B, ASH2L, WDR77, GALE, PREP, ACADS, SRFBP1, CRABP2, TFAM, STXBP1, GAA, CHN1, GNPAT, AUTS2, GADD45GIP1, PPA2, CZIB, PEG10, CTBP2, LRRFIP2, PRPS2, CCDC51, HPCAL1, TPM2, ZNF207, SESTD1, DIABLO, H1-5, SDCBP, SNRPA, CPLX2, DPF2, ACADM, DNAJC8, CEP43, PPIL4, ITSN1, RAB11B, LDHA, H2BC21, UBTF, CHCHD3, RPS19, H2BC26, TRA2B, FUS, PPAT, ZC2HC1A, H1-10, TUBG1, ECI2, RALYL, PDAP1, PGM1, HNRNPA0, PNP, SEC13, UBA5, CETN2, CTNNA2, SLTM, MEIS1, RTN1, CHD7, NAGLU, SLC2A3, MTAP, NDUFAF4, TXNRD1, TOX4, MACROH2A2, DNTTIP2, EXOSC5, C8orf82, RAB5B, SRI, ABHD14B, CEP170, UQCRFS1, ATP9A, NLE1, TIMCC, SOD1, GSS

Column: ao1c04688_si_001.xlsx-T4-Unnamed_7
Caption: ao1c04688_si_001.xlsx
Genes (703): HTRA2, EIF4B, ACADVL, WDR75, NUP155, PDCD5, LZTFL1, MARCKS, AP2A1, UHRF1, RCOR3, N4BP3, SNRNP40, NDUFS4, ATCAY, LZIC, HNRNPH2, CPSF3, IPO4, ATIC, AK2, SAFB, TNPO3, USF2, DAGLB, ETF1, NUP98, TOM1, RSRC2, GREB1, NIBAN2, ACTN1, GDI2, EIF4G1, SH3BGRL, CLTC, DSG2, PTCD3, TRA2B, NES, GMPPA, PARD3, ALDOA, C19orf25, H1-2, PLAA, EIF4G3, MSN, SNRPG, ZNF830, DEK, TPP1, BLOC1S1, DDX20, VGF, XRCC5, MARCKSL1, NRF1, HNRNPH3, SMARCE1, MTA2, NDUFB10, FARSB, GPC4, PCNP, LDHB, HDDC3, IMP3, DHODH, CELSR2, ACYP1, PLRG1, SNRNP200, PRCC, PRPS1, INO80C, GSTM3, SKIC3, PPP1R7, CDKN1B, AP3S2, DIABLO, ADSS2, NDUFA6, EDF1, NOL11, IWS1, CASP6, DNAJA3, SZRD1, MRPS27, RANBP2, UQCRB, COX6B1, MTHFD1, RPL35A, PSMG2, COTL1, ARGLU1, GRB2, EEF1G, SF1, USP14, DDX41, AASDHPPT, RBP1, PMVK, CRK, NME4, PSPC1, IRF3, CLPB, MYEF2, SNRPC, CCNL1, CS, ELP2, ABHD14B, KHDRBS3, HIP1, MSH2, RALYL, PQBP1, PRPF4, CYFIP2, HEBP2, CUL5, CTSA, CCT8, TTC28, PRMT1, GLRX, PDCD6, PSAP, MACROH2A1, NCALD, PLCB3, DPF2, SAP130, WASF1, CASK, EXOC8, GNPAT, CCDC43, DIMT1, DBR1, CFDP1, CAND1, MPHOSPH8, CCDC50, EIF4H, H2AX, ATP6V1E1, RILPL1, LRPPRC, CCDC124, GADD45GIP1, ACY1, RAB3A, CPSF1, GUSB, CBX1, SF3A1, YPEL5, PAFAH1B3, ACBD7, NOAZFP, IGF2BP3, PPAT, DDB1, CAP1, RPL17, RFC4, PTBP2, XTBD1, SNAP29, CROCC, IMPDH2, FABP3, PPIL1, NCBP1, UBAP2L, GTF3C5, RWDD4, COPB2, TCEA1, PTP4A1, ACO2, TPM4, UBA1, MRPL12, NUP85, COPA, CREB1, CPSF7, CAPNS1, RPL4, HSPB1, DYNC1H1, C11orf58, NAGLU, UMPS, TOLLIP, BAIAP2L1, AIMP2, CBX5, EML4, BYSL, PSMC1, TAGLN3, MEPCE, RBM6, NIT2, CHCHD3, MANBA, HOMER3, TAGLN, TAX1BP3, NUP205, PRPSAP2, SRSF3, NSRP1, CUEDC2, SYNJ1, NDUFA8, AP3B1, AP2B1, ARPC5, LTA4H, AGL, DCTN3, UBXN1, KCTD15, L1TD1, CDC42EP4, BCAS2, ARK2N, LRWD1, GIPC1, REPS1, GIT1, DAP3, PDXK, PDLIM5, LIN7A, PDLIM1, MAP1LC3B, PLBD2, NEFM, TXNRD1, AIMP1, FANCI, GABARAPL2, CHMP1A, OSTM1, RUVBL1, RAD23B, EDC3, NEBL, RBM7, PAWR, STAM, GPX4, UGDH, XRN2, XPO1, ERCC5, CWC15, PHB2, GNS, CPE, CWC22, GMPS, HAX1, EIF1B, ATP5F1B, DRG1, ACADS, ANAPC1, EXOSC5, LSM5, ASRGL1, BTBD17, PCBP4, FAM50A, SMC4, ACTR1A, MAP2, POLD2, IARS1, RPAP3, PRPS2, SUPT16H, PIK3R4, GOT2, TBL3, PEG10, SRSF4, ZNF207, HPRT1, NUP93, AUTS2, CIRBP, TUBGCP3, POLR2F, TPM3, SRSF1, COPG2, IPO7, TRA2A, EIF3G, HTT, MRPS28, MAPRE3, LYSMD1, COPB1, MACROH2A2, RPL10, LSM7, NDUFS6, EVL, MAPT, SEC24A, LUC7L3, TXNDC17, MCMBP, TRMT1, FBLL1, AHCY, ILK, CPSF6, FTH1, SARNP, ARSB, PDCL3, TPD52, NUFIP2, MEIS1, PRPH, SMAP2, MRPL3, ALDH18A1, TPD52L2, CEP170, LAMTOR5, MAP2K6, RANGAP1, CD2BP2, MRPS5, EZR, SRSF6, C1orf122, FASTKD4, PTK2, DNAJC8, MTA1, ATP5PO, API5, UBA6, HSPA4, PSMD4, PLEC, DNAJC7, DCTN2, SF3A2, POU2F1, ARCN1, HSPA5, ACTR2, SLAIN2, WNK2, CHMP5, ABCE1, YLPM1, EIF3B, SLTM, MBD3, ASAH1, YEATS2, DNM1L, GSTCD, SORBS3, SOD1, RPL18A, EIF3E, UAP1, PPM1G, MVD, SRSF5, CTTN, KPNA3, FAM221A, CCT3, SAP18, EIF3J, DBI, CHMP4B, KIF2C, UBL4A, ERP44, VCP, EPRS1, TPMT, BCLAF1, DAP, CAD, CNOT1, NSFL1C, RBM10, DNASE2, SNF8, RBM12, TLN1, CHERP, TRAPPC6B, TARS2, PCSK1N, PDPR, KARS1, KDM3B, ALDH7A1, UBE2H, TUBG1, SAR1B, PDCD6IP, MSH6, TOX4, MIX23, SMAD4, LMNB2, SCYL2, TSFM, PREP, TIMM8A, WDR1, CAMK2G, DNAJC19, HGS, LAS1L, HNRNPA2B1, SRSF7, PFDN2, HSPA14, SORD, CDC37L1, RCOR1, PPP1R8, ARFGAP2, P2RX3, MEX3A, OGT, LIG3, STAT1, SLC2A3, RPL3, PSMD2, GSPT1, NDUFAF3, WDFY1, TERF2IP, IGF2BP2, ARMCX3, RBM22, SCG3, C9orf78, MMS19, PRPF40B, CPVL, RRM1, STAT5B, MRPL23, BAIAP2, SDCBP, GEMIN4, CRABP2, BOP1, SNRPF, DNAAF10, RABL6, CHMP1B, ATP6V1G2, PHF23, CHMP2A, ACACA, RBFOX2, FKBP5, SEC13, ATP6V1D, MDP1, MTAP, PFAS, PGD, RPA1, TSN, DARS1, COASY, SH3BGRL3, FKBP3, ATP5F1C, GEMIN5, AGA, EPS15L1, LRRFIP2, TALDO1, SNRPA, LDHA, SDHA, ARFGAP3, SRPK1, PRMT5, PPP1R2, CETN2, UBQLN1, SF3B4, HSPBP1, SYAP1, GAA, PABPC4, TBCB, PDAP1, GTF2E1, WDR77, TIMM9, MCM3, GATAD2B, PIK3C3, HMGB2, FBXO22, GAPVD1, NUDCD3, RANBP3, NUCKS1, PTMS, GPI, PPP1R12A, H1-3, PPM1F, PPP6R2, BCAT2, INA, CHTOP, LARS2, ITGA6, UBE2K, NFYC, KAT7, EFTUD2, ARMC6, POLD1, H2BC26, RNF181, LSM3, ITSN1, NSUN2, USP10, ELAVL4, PTPRS, STMN1, EFHD2, NONO, CSE1L, COPS3, ALDH9A1, MRPS2, CORO1C, MRPS26, LRRC40, TNPO1, PRDX2, TUBB3, FIP1L1, FAM107B, CALD1, DDA1, TIMCC, HSP90AB1, PYGL, FSCN1, TIMM13, SEC16A, ZFYVE19, PSMD9, TBCE, PLS3, QRSL1, KPNA2, ARPC1B, RNF2, ACTR3, RBM3, H1-4, UQCRFS1, MLH1, UBQLN4, FASN, SLC2A1, CZIB, HPCAL1, VPS11, C8orf82, SMC1A, PAICS, FERMT2, FUBP1, RAD21, EIF3L, WDR18, UBA2, SCAF8, PSMD13, AGPS, RCC2, BTAF1, MIPEP, HDAC2, CTSD, SERPINI1, SF3B3, EIF4E2, CGN, WBP11, AAAS, TAGLN2, NOL9, RABEP1, RFC2, RPS6KA3, ECI2, EEF2, PIN4, SFPQ, CLPP, DHX57, MTCL3, SNX3, CCT5, NAV1, RHEB, TATDN1, RAVER1, HNRNPH1, PLIN3, DHX36, RBBP5, PAF1, CHN1, SNRPD3, RNF113A, RSL1D1, HNRNPM, SRSF8, FXN, NT5DC1, FTSJ3, PTK7, KIF11, SMC6, DPYSL5, PSMC2, PRRC1, CDV3, COG5, BRIX1, CDC23, H2BC12, RNPEP, ERLIN1, NCBP2, ECHS1, NCS1, VIM, MTA3, LGALS3BP, G6PD, ESYT2, GART, XPO7, CKB, WNK1, PKM, AGFG1, NAA15, GSK3B, HSPA12A, RPS27A, MIS18A, LIG1, MDH2, RPL23, AK3, TIMM8B, QRICH1, PIN1, PNN, ATP5IF1, AP3D1, PSMD7, WBP2, EIF5A, EIF3C, TSG101, XPOT, NACA

Column: ao1c04688_si_001.xlsx-T5-Unnamed_7
Caption: ao1c04688_si_001.xlsx
Genes (382): L1CAM, HYPK, UTP15, NDUFB10, ACAA2, LRRFIP2, IMPA2, RPS15, TFE3, GRWD1, RAD23B, IDH2, RAB6B, SNRPA, TAGLN, ACADS, SMS, SAMD4B, EIF4A1, TP53BP2, SET, PCNP, UBL4A, ARCN1, STRAP, RPS6KA3, HPCAL1, EIF1AY, BCKDHB, DPP3, CALD1, PPID, LAMTOR1, STUB1, TPM4, MRPS31, SEC24A, ARPC3, SMARCC1, VDAC3, LDB1, MIX23, CHMP1A, OAT, NRAS, IVD, PLRG1, C17orf75, SF1, CETN3, CTBP2, H2BC21, MAT2B, HNRNPD, ARSB, CHTOP, ARID3A, MRPL20, ALDH1B1, STX12, LAMB1, POLDIP3, SZRD1, NEO1, ALYREF, LYRM4, UBTF, TCF25, ECSIT, H2BC12, SRRT, BYSL, TSN, EIF1B, TUBA1C, MANBA, TRAPPC6B, H2BC26, PRPH, DHX57, PRDX4, PPP6R2, COG5, DNAJC8, CHCHD3, TRIP13, ATP9A, RAB10, GPI, GGH, RCN1, DENR, GSS, CELSR2, RNASEH2A, HTRA2, MRPL15, PRKCSH, RAP1GDS1, DDX54, THYN1, UBAP2, PRPS2, ACTN1, PRMT1, IMP4, PSMB7, CDH2, ARFGAP3, DNM1L, GNG5, FXN, CTNNA2, PPP2R2A, PRPF40A, ASAH1, SLTM, UQCRB, EDC3, DPYSL3, KPNA2, MRPL39, MEAF6, NUP43, SCAF4, MANF, GDI1, SNRNP40, DDA1, BLMH, NUCKS1, RHEB, RBMX, RALB, ARMC6, TXNRD1, CRABP2, EIF5, PRPS1, VPS33A, NUP98, H2AX, MRPS33, AK3, GADD45GIP1, MIS18A, MRPS26, EXOSC6, CBX5, GM2A, SF3A2, GNPAT, LUC7L3, RTN4, NDUFA6, PDAP1, DAP, CRK, HSPA8, MRPL12, GAA, DNAJA3, UCHL1, ESYT2, SRSF1, LZIC, BUB3, PSMD13, CHMP2A, CDC37L1, NCAM1, SYAP1, USP5, MMS19, ATP6AP1, MIEN1, ACTL6A, TPMT, PRKRIP1, CETN2, ATP6V1A, HMGB2, EXOC7, USP14, RAMAC, OTUB1, CAP1, GLS, HNRNPC, PEX14, CGN, HMGCS1, HSPA14, APOO, DPYSL2, TAX1BP3, FTH1, HRNR, DAP3, PDXK, PPP1R14A, MTCL3, DSTN, DIABLO, ZMYND8, BAG1, PDCD6IP, CDC42, NDUFS6, SHC1, LSM3, ATP5IF1, ADD3, SNF8, CRABP1, SAP18, SNCG, RAB7A, BDH2, EIF3E, NSFL1C, PRCC, PPP1R2, PHF23, ADSS2, HSD17B8, UCHL5, NUP50, MAP2, HMGB3, SLC4A1AP, ARPC1A, TUBB4B, CALU, SSBP3, SOD1, RAD23A, WDFY1, RPAP3, GPC4, DDX50, HPDL, SARNP, ALDOA, RBP1, KHDRBS3, RAB35, NCALD, ERCC5, HSBP1, NACA, TPM1, TSC22D3, ANXA11, PPIL4, GMPPB, TBL1XR1, UQCRFS1, CHMP4B, LMNB1, EIF4B, FAM114A2, C11orf58, HMGB1, NOLC1, SEC24D, C9orf78, VCP, DNAAF10, SRSF4, PSMC6, CLP1, CWC22, PSMC2, IDH1, QDPR, VAT1, EIF4H, NDUFS4, WDR77, ITSN1, PRDX6, DBR1, ECI2, MRPS6, SEC13, PPP1R12C, TUBG1, UHRF1, ACTB, MRPS28, STK39, SUMO2, MRPL3, AP3S2, ACTR3, CORO1A, KRT10, ARGLU1, OSTM1, ACAT1, UBA5, UBQLN1, TACC2, AGA, SSBP1, LAMP1, LMNB2, APIP, SRSF7, SF3B4, UQCRC2, SEMA4C, RAB11B, PDHA1, PHB2, RRAGC, TOM1L2, LRPAP1, CTBP1, RAB5C, YBEY, RPS19, HEXB, CDV3, RALY, AVL9, SNRPC, TCEA1, SUDS3, RILPL1, TXN, BAG4, QRSL1, CIRBP, PYCR2, GCDH, TDP2, TIMM9, PHC2, TMSB4X, PPA2, CBX1, RAP1B, DSG2, SRSF5, PAM16, ECHDC1, RANBP1, CSDE1, RELA, LSM5, ADRM1, RPS18, CCDC43, RPLP0, HOMER3, FASTKD4, PKP2, HNRNPH3, VANGL2, NUP35, ECHS1, VDAC1, UBXN7, MTAP, MRPL47, VPS11, HSD17B10, GSR, TRA2B, ATRX, H1-2, SNX27, SCYL2, L1TD1, GIT1, RBBP5, RUNDC3A, FLNC, GMPPA, SDF4

Column: ao1c04688_si_001.xlsx-T6-Unnamed_7
Caption: ao1c04688_si_001.xlsx
Genes (453): SBDS, UBQLN4, SNRPB2, USF2, SORD, UAP1, IDH3B, BRCC3, PFN1, DDX39A, CAP2, SEC16A, SRM, PURA, RPL38, SMC6, ARFGAP3, CASP6, ACADVL, PYCR1, ARPC1B, RBBP7, FSCN1, KIF2C, CWF19L2, PFDN1, IRF2BPL, MSH2, USP13, RAB21, PSIP1, YARS1, HOOK3, BSG, EIF3E, TOX4, TUBA1C, CHCHD6, RAD21, TRIM71, SMC4, DSTN, MAP2, MCCC2, SHPK, G6PD, NUP214, SDE2, TRAPPC6B, TPD52, MAP1LC3B, GAP43, VDAC1, RBM12, NDRG3, FABP3, NDUFS4, SNX3, EIF3C, PDCD6IP, AK2, SNRPA, RPS2, CHERP, RAD23A, RPL18, UBQLN1, HSPA13, CCT6A, PPP2R1A, ATP5IF1, KDM1A, PCBD1, BLVRA, HSPA9, GAA, MIEN1, SNAP29, RACGAP1, NUFIP2, STRAP, UQCRFS1, RPL6, TFG, ACTB, PCYT1B, HAT1, GADD45GIP1, RFC5, TAGLN2, NTPCR, CTSA, VCL, ECHS1, NEBL, RANGAP1, PCYOX1, COASY, SOD1, FBLL1, IMP3, SRPK2, ALDH7A1, PRPF19, ACADM, MRPS26, PAICS, PSAP, HSP90AB1, SOD2, XPO7, TIMM8A, GMPR2, PIN4, LDHB, PPP1R14A, TUBG1, ETF1, MCM7, MRPL23, SRSF12, RPA1, NDUFA8, STAT1, ADD2, AGA, LIMS1, NEFM, TPMT, CHN1, PCSK1N, ABCE1, WASF1, C1D, CTNND1, MIPEP, FANCI, MACROH2A1, GID8, UBAP2L, HMGCS1, RPP25, DPM1, CZIB, MIF, PSMB4, DDX50, GOT2, TFCP2L1, MDH2, PLBD2, RPL35A, PCNA, SYN1, MANF, ASAH1, QKI, SEH1L, RPS27L, NDUFAF3, SNCA, CHCHD3, HRNR, NHLRC2, KPNA2, DNASE2, CLTB, SEC13, TPM1, MYL6, DNAJB11, SNCG, ARF5, RCC1, ATP6V1G2, NUDT10, PPP1R7, CLIP1, DPY30, PHPT1, TWF2, LANCL1, WNK1, ACAT2, EPB41L2, RPL10, HMGB3, AKR1C1, PDXK, CHMP2A, KRT14, PRPSAP2, BYSL, MPP2, ATRX, CTNNB1, GLRX3, SLC2A1, SPAG7, TSC22D3, ACTN1, MTAP, RALYL, S100A11, NUP93, MEX3A, SNRPD3, GBE1, KIF11, PA2G4, YES1, RFC4, KHDRBS3, SMAP2, EARS2, MED30, NEFL, PFN2, TARS2, GRB2, QDPR, TMED4, LIMD1, ERCC5, ACADS, HYOU1, FAM221A, PARVA, PGM1, TERF2IP, POLB, VPS36, EMC2, MTX2, ENO2, SRPK1, CPLX2, HSPA14, MLH1, GMPPA, IRF3, KRI1, RPL19, PRPH, CIRBP, RAB5B, ECI2, CSTF2, LSR, TPM4, ARSB, ITGAV, ARHGAP17, DNAJC19, THOC3, PTPRS, CTPS2, ECSIT, VMA22, KDM3B, PHF6, ANAPC1, RPS6KA3, MRPL49, NOSIP, RWDD4, PALM, PRMT1, PSMC6, RBBP4, HTRA2, IMPDH2, HEXB, RUFY3, TAGLN, NCALD, ALDOA, DEK, MCM4, HSPA12A, PLCB3, GFUS, MIS18A, PDE6D, AIMP1, PGM3, TIMCC, SSBP1, ATP5F1A, PRKCSH, HAGH, PDAP1, CLIC4, ELP2, GM2A, HDDC3, IMMT, LRRFIP2, MAPT, PRPF4, HDLBP, GSR, DSG2, DDX20, CRIP2, PTK2, IMPA1, BECN1, MAT2A, TRIP13, CHMP4A, SRP14, PCYOX1L, SMAD4, ACTL6A, NSFL1C, ENO3, WDR82, PLRG1, PPIL4, PIK3C3, GSTA4, METAP1, RBMX, MMS19, SORBS2, EXOSC4, GSTCD, POLD2, EHMT2, ASRGL1, DLGAP4, LIN28A, TFAM, EDC3, GGH, AUTS2, PTK7, TIMM9, NIPSNAP1, DIABLO, SDF2, EEF1A1, RPLP0, HPCAL1, ELAVL4, ESD, FASTKD4, ATP6V1G1, CAP1, RTN1, RPL28, PRTG, TFCP2, TOMM34, MCM3, NOAZFP, PUM2, COQ5, STMN1, NIPSNAP3A, CLPB, WDR77, SOX3, ONECUT2, EHMT1, GSPT1, CRABP2, RAB6A, AP3B1, SYAP1, PRPS1, TRIM28, GNS, RNASEH2A, SLC44A2, IAH1, SNRNP40, BCAT2, UMPS, MCM2, RBM22, GTF3C4, UBL5, TTC5, QRSL1, MEAF6, BAIAP2L1, SYNJ2BP, RABEP1, DDX3X, LIG1, INA, SLTM, WDFY1, MACROH2A2, NHP2, KIF3B, COPS6, CBR4, TOM1, NFYC, SNRPF, PCBP1, NUCB1, TXNDC17, NDUFAF4, NIT2, UBL4A, TIMM13, HSPA5, SERPINI1, VGF, ATIC, RRM1, CTNND2, AK3, MRPL47, AHCY, CTSD, TACC2, SMC2, EIF1B, SMAD2, RAB3A, GOLM1, CCDC51, CTNNA2, GSTK1, RALY, H1-10, FMNL2, PPAT, RUNDC3A, MRPL12, RBP1, PPP1R2, GSS, CHTF8, NAGLU, SYNJ1, TBL1XR1, RPL21, UGDH, RAMAC, PHB2, DNAJC7, CSDE1, CETN2, COG5, SSRP1, NRCAM, TOE1

Column: ao1c04688_si_001.xlsx-T7-Unnamed_7
Caption: ao1c04688_si_001.xlsx
Genes (350): BZW2, SRSF12, ACBD6, GSTM3, SPCS3, HSP90AB1, GNS, SSBP1, RBBP5, GSPT1, CENPV, NDUFAF3, CETN2, PRPF19, RALY, COQ9, ATIC, PRPS2, PAICS, PSMD5, NOAZFP, SRM, AK2, GOLM1, DIABLO, ATP5PD, HRNR, NUP93, CTSA, NEFL, RBPMS2, RALYL, SMC3, SNRNP40, AK3, NDUFA13, RPS6KA3, SMAD4, UAP1, CTBP1, ATP9A, DSTN, CTSD, PPP1R2, GID8, BABAM1, YWHAG, PA2G4, SORBS2, FTH1, GBE1, TAGLN, RPL10, NIPSNAP3A, TAX1BP3, RAB5B, DARS1, MRPS33, TACC2, EDC3, RAD21, VCP, LAMB1, BASP1, HSPA14, NOSIP, EXOSC4, MMS19, RPL13A, RPL35A, ACAT2, DDX3X, RPL11, RPL28, SWAP70, HPCAL1, EDF1, PPP1R14A, GSS, RBBP7, PRKCSH, RWDD4, CCNA2, SYN1, TXNL4A, FAM171A2, SEC24A, NEFM, U2SURP, HNRNPD, COQ5, OSTM1, MYL6, TFAM, MTRES1, AGA, NUP98, SORD, NFYC, PURA, ACTB, SMC2, CBR4, NCALD, EHBP1, RABEP1, HCFC1, MAT2B, WDFY1, TBL1XR1, GM2A, ARGLU1, STRAP, NDUFA8, SUMO1, TPMT, PDAP1, EIF3B, CTNND2, PRPS1, SNCG, ATP6V1G1, EHMT1, FEN1, UGDH, IAH1, TXNRD1, PTK2, ASRGL1, ERCC5, DDX20, CHN1, MAP2K1, SAMD4B, RBP1, MIS18A, NDUFS8, MCM3, SOD1, PRPF31, MRPS26, COASY, CIRBP, MCM7, EIF1B, CWF19L2, BCAT2, GGH, AKR1C1, LMNA, LANCL1, TRIM71, PCYOX1L, SOD2, EPB41, MRPL47, HNRNPR, PPAT, IRF3, ING1, CRABP1, MRPL39, HDLBP, MRPL49, MAGED2, CRABP2, RRM1, SERPINI1, SNX3, SRPK1, ASPH, EHD4, GLS, SMAD2, UBQLN1, FASTKD4, CHCHD3, PGM3, CCT6A, MCCC2, RPL19, HBG1, HSPA13, MAN2B1, MPP2, VDAC3, AS3MT, PHPT1, APPL1, TRIP13, RAB3A, LRPAP1, TXNDC17, GMPR2, FBLL1, H2AX, ACADM, HSPBP1, SLTM, IMP3, PCBD1, SDF2, AP3S2, ARPC1B, MDH2, HSPA5, IDH3B, ASF1B, ACTC1, GALT, FAM221A, PEX14, ARSB, PPM1A, KHDRBS3, ACTN1, CHMP2A, KIF2C, DDX5, PALM, RPP25, AIMP1, G6PD, HDDC3, CCT2, PSMD13, ETF1, PRPF39, CAP1, MAPT, SUDS3, POLD2, PCBP1, ARHGAP17, ATP5IF1, BOD1L1, ATP5F1A, HSDL2, RUNDC3A, KRI1, PPP1R12C, EIF3M, ACADS, ARSK, CASP6, KIF11, MANBA, STOML2, HDAC2, TPM1, GADD45GIP1, PGM1, IDH1, RFC4, MTAP, EIF4A1, VCL, UGP2, BRCC3, TUBB, NUCB1, UMPS, TOE1, TRIM28, ATP6V1G2, ANAPC1, QRSL1, SSRP1, NAV1, RPS24, CHERP, EIF3C, HSPA12A, PCYOX1, PPP2R1A, ADRM1, RNASEH2A, FABP3, VGF, ZMIZ1, SAE1, DLGAP4, PDCD6IP, NDRG3, FANCI, UNC45A, PDXK, KPNA2, ANXA2, DDX19A, DPCD, EIF3E, H1-10, ANXA1, NEBL, PPP6R2, HMGB3, POLR2F, SCYL2, TARS2, MCM4, SEC13, TUBA1C, HSPB1, PRPH, MRPL12, TIMCC, ITGA6, CKAP4, RANGAP1, ENO2, HMGCS1, USP13, KRT10, CSDE1, TMED4, HAT1, SNRPB2, CEP170, PCNA, UBAP2, COG5, PLCB3, SZRD1, ADSS2, L1TD1, PFN1, DDX50, DNASE2, GMPS, ACTL6A, HTRA2, ALDOA, ASAH1, TTC38, DIMT1, MCM2, STAT1, DNAAF10, EXOC7, ARFGAP3, DNAJB11, FXN, METAP1, NDUFS4, SLC44A2, RTN1, RAB21, RBMX, RPA1

Column: ao1c04688_si_001.xlsx-T8-Unnamed_7
Caption: ao1c04688_si_001.xlsx
Genes (397): ACTB, FANCI, GAA, MMS19, BUB3, HDDC3, C1QBP, KIF11, RABEP1, TBCA, CRABP2, MOGS, PURA, MCM3, QDPR, GSS, ASAH1, DNAJC19, FKBP3, SGTB, DFFA, SNRPB2, RBBP7, BCAT2, CLDN6, UNC45A, HPCAL1, HTRA2, PFDN2, SPAG7, TAX1BP3, CPSF1, NUP98, CTPS2, MDH2, RPS2, SORBS2, SMYD5, COASY, NT5DC1, CIRBP, UMPS, RNASEH2A, NDUFA13, NDUFA8, SSRP1, KIF2C, TTC5, NEFM, NID1, H1-10, PIK3C3, PPP1R2, DIABLO, RWDD4, GTF3C4, HAT1, RPL38, NHP2, EXOSC4, MCCC2, AGA, ITGA6, LMNA, AIMP1, PPM1A, WNK2, ATP9A, GFUS, NIPSNAP1, BECN1, ARHGAP17, DNAJB11, RAB21, GBE1, PRPS2, ACADVL, PARVA, STOML2, CZIB, SSBP1, HYOU1, PRDX6, NEBL, CRIP2, MRPS33, DNAJC7, CHCHD3, EPB41L2, CHMP2A, EIF3E, SYN1, UBQLN4, SUPT16H, RPL28, SORD, PHPT1, ISLR2, CAP1, SYAP1, CSDE1, NCALD, NUP93, SNRPF, AK2, TMED4, GTF2A1, VPS36, MORF4L2, CCT6A, H2AC20, HSPA5, QRSL1, ALDOC, TIMM13, STAG2, DNAAF10, MCM7, MIS18A, GSTA4, GOT2, POLD2, CTSD, RFC5, MRPS28, ENO2, CDC26, NUCB1, MRPL23, SEC23IP, TIMM9, PSAP, ARSB, CTBP1, TPD52, RCN2, ATP5F1A, MIF, RCC1, CCDC51, TOR1AIP1, RPLP0, LRRC57, MACROH2A1, RANGAP1, ATP5IF1, MAP1LC3B, CBX1, PUM2, MAPKAPK2, EHMT1, PGM1, ANXA3, ECSIT, DSTN, TIMM8A, BZW2, GPC2, RPL6, TIMCC, TPM4, PGM3, FBLL1, ENO3, MRPS26, HMGCS1, CAP2, KRI1, PFDN1, MAGED2, VGF, PPP1R12C, SGTA, EIF3C, MEX3A, ITIH4, ACTL6A, IRF3, GSPT1, RBBP5, PDCD6IP, HNRNPR, ASRGL1, YARS1, KDM3B, SNRNP40, HEXB, CASP6, HSPA13, MSH2, CHMP4B, TPM1, RACGAP1, ACAD9, STAT1, TRIM28, DDX39A, TRIM33, SRPK1, TRIM71, PCBP1, MAPT, PSMD7, F11R, TACC2, GGH, FTH1, GID8, GLRX3, RALYL, B2M, BOD1L1, VCL, YWHAG, UBXN7, MCCC1, DNASE2, PPP4C, ANAPC1, SRM, HSP90AB1, DDX19A, PPAT, TFAM, L1TD1, RPL13A, POLB, PAFAH1B3, PCBD1, MIEN1, PPP6R2, NDUFS4, COQ5, SMAP2, RPL21, NQO2, SNX3, WDFY1, GSTCD, SDF2, CCAR1, DPM1, HNRNPH2, TAGLN, ACAT2, FSCN1, NAV1, DDX3X, SOD2, RBMX, MRPL12, FKBP5, SUDS3, AASDHPPT, ARFGAP3, DLGAP4, PRPS1, PRPF19, VDAC1, RFC4, BAIAP2L1, TDP2, SLC44A2, SMC2, BOP1, TOE1, EPB41, OSTM1, RUNDC3A, PRDX4, COG5, SERPINI1, GCSH, PCNA, ACTR1A, STRAP, MPP2, PRPSAP2, DDX20, MACROH2A2, EARS2, PRKCSH, RPL10, KHDRBS3, TOM1, PRPH, IRF2BPL, NDUFAF3, SZRD1, TP53I11, FASTKD4, MRPL1, DIMT1, UBQLN1, GNS, HSPB1, PPP1R7, PLCB3, WASF1, CRABP1, CBR4, FXN, SMC3, MANBA, H2AC21, GSTK1, HOOK3, METAP1, NOAZFP, EMC2, SRSF12, LIMS1, PPP2R1A, TUBA1C, NUDT10, NIT2, YBEY, SWAP70, CHN1, RAB11B, PTK2, SMAD2, INPP5B, PCYOX1, SMAD4, PAICS, ASF1B, MAN2B1, HDLBP, VBP1, LSR, HSPA14, TWF2, TPBG, MPHOSPH8, RBBP4, PANK2, GADD45GIP1, SMC1A, MTR, NOSIP, ETF1, KCTD15, MRPL20, RAMAC, ACADS, DHTKD1, RECQL, TBCE, PDXK, IAH1, HSPA9, DARS1, MTAP, EIF3B, TARS2, LIG1, GM2A, RTN1, ANXA1, AUTS2, RALY, SOD1, PLBD2, ATP6V1E1, TUBG1, HNRNPD, NTPCR, AK3, GMPS, SLC2A1, HDAC2, RPA1, HAGH, SNCA, THOC3, DSG2, RPP25, CHERP, CDH2, ARPC1B, SCG3, CDC73, PCYT1B, MRPL39, SEC13, CDC42EP4, CDC40, PCYOX1L, RPAP3, VMA22, RAB3A, FAM221A, AS3MT, HBG1, USP13, TAGLN2

Column: ao1c04688_si_001.xlsx-T9-Unnamed_7
Caption: ao1c04688_si_001.xlsx
Genes (374): CTSD, C1D, WDFY1, SNCA, ERCC5, RPL34, NUCB1, AS3MT, NUP93, ACADVL, CAPN2, SRPK2, MDH2, ACTB, DNASE2, ACAD9, C9orf78, CSDE1, CHCHD3, PLBD2, UQCRB, AGPS, SWAP70, SYAP1, COASY, NUP43, AP3S2, MRPL21, PRPF4, STRAP, ASF1B, SMC1A, NEFM, TRIP13, SORD, RABEP1, HSPBP1, OSTM1, SLC2A1, IRF2BPL, ENO3, RANGAP1, EXOSC4, PPAT, FDFT1, RBP1, CHMP2A, SERF2, AP3B2, NOSIP, EHBP1, HSPA9, CHMP5, STUB1, BUB3, RALY, TAGLN, FTH1, DDA1, TRIM71, DDX20, METAP1, NCALD, EARS2, STMN1, DIABLO, CZIB, HMGA2, DCD, GMPPA, HSPE1, SLC44A2, HSPA13, HDAC1, RACGAP1, FBXO22, GMPS, HSP90AB1, MRPL39, QDPR, LDHB, PCYOX1, G6PD, GGH, FAM221A, DDX24, ENO2, TAGLN3, GOT2, DDX41, SPCS3, DDX50, RECQL, MMS19, PHF6, GSTK1, VGF, TSC22D3, DPM1, TUBB, MACROH2A1, RWDD4, PUM2, PHPT1, AHCYL2, TCEA1, RUNDC3A, PTK2, TIMM13, DDX19A, NENF, PURA, ACADS, TIMM9, SRPK1, NSF, FHL1, COPS5, HOOK3, SLC1A5, DBI, UBQLN1, TFE3, CENPV, GSTA4, NUP214, TERF2IP, PDCD6IP, SEC23IP, ATP5PD, GNB1, LARS2, BCAT2, TUBG1, ING1, BAIAP2, MAPT, UNC45A, TUBA1C, ATP6V1G1, IDH1, WDR75, UMPS, ATP6V1A, CASP6, AUTS2, ACTL6A, ZNF738, DDX27, KDM3B, TAGLN2, NIPSNAP3A, MIS18A, IRF3, MINPP1, PRDX6, TXNRD1, NDUFS4, FAM169A, INPP5B, L1TD1, FABP3, ACBD6, PRPS2, GID8, UBAP2L, FKBP3, PPP6R2, PRPF31, BZW2, ARSB, THOC3, TIMCC, RPLP0, RAMAC, NUCLEOLIN, CAST, GNS, RAB21, ACO2, DSTN, PRKCSH, PPM1A, FANCI, NAV1, LIMS1, SMC3, PPP1R12C, RPL21, PCBD1, PSMC2, KRT2, WDR77, PHYHIPL, PGM1, TPM4, MPP2, EIF3J, MANF, RNF40, MRPL13, RFC4, BOD1L1, NDUFA13, PPP1CC, RPL36, GLRX3, PLCB3, DHTKD1, NIF3L1, DNAJB11, NSFL1C, CTPS2, GSPT2, HDLBP, TBCA, SMAD2, PRPF19, HSPA5, CBR4, ASRGL1, DNAAF10, AASDHPPT, NOL7, ADD2, TPI1, WASF1, ANAPC1, GM2A, FKBP2, KIF2C, RTN1, TFAM, IAH1, VDAC1, SAMD4B, CHMP4B, PDXP, ARPC1B, PPP1R2, ANXA2, HNRNPAB, ETF1, SRRT, ENOPH1, MTAP, FSCN1, SRSF12, CETN2, RAD21, DARS1, SMU1, EIF3E, NOAZFP, LSR, TIMM8A, RBMX, FXN, DAGLB, H1-10, CTBP1, HMGCS1, ZMYND8, STK39, PPP3CA, SNRPB2, FBLL1, HSPA14, PPP1R7, FASTKD4, GAA, UAP1, EIF3B, HBG1, MRPL12, SUDS3, TOE1, APPL1, MIEN1, SNRNP40, PAICS, KIF11, KRT10, SNX9, TDP2, FAHD2A, DPYSL2, ARK2N, XRCC4, TFCP2, ING5, PCYOX1L, CRABP2, SNAP23, DNAJC19, HTT, SUMO1, SCG3, NAGLU, SDF2, RPAP3, HNRNPR, CHERP, SOD2, NID1, TOX4, SDE2, FLYWCH2, CAP1, SLTM, SEC24A, MRPS33, HNRNPD, ACADM, PARVA, LIG1, GTF3C4, PPP2R1A, RPS27, STAG2, ACAT2, ALDOC, SSRP1, QRSL1, COQ9, ITGA6, MCCC1, CCDC43, MCM3, ATP5IF1, BTF3L4, PODXL, RPL13, TRAFD1, CIRBP, MPHOSPH8, EPB41, TRIM33, PDXK, GSPT1, CRABP1, PTPRS, HDAC2, LMNA, IMP4, RPL6, WDR47, RPL10, YWHAG, RPL28, AIMP1, RPP25, NEBL, SNRPF, BYSL, HAT1, DDX5, SMAP2, CTSB, PMPCA, ALYREF, HRNR, ASAH1, AK3, RCN2, HTRA2, SZRD1, RALYL, RBBP4, RPL38, TAX1BP3, AK2, HNRNPH2, BECN1

Column: ao1c04688_si_001.xlsx-T10-Unnamed_7
Caption: ao1c04688_si_001.xlsx
Genes (365): ATP5IF1, TRIM28, SEC23IP, CALD1, CTSA, TSC22D3, GGH, CBX1, HDDC3, UBXN7, AIMP1, ATRX, PAICS, ING1, DIABLO, TOP2A, TERF2IP, SEC13, PPIG, NIPSNAP3A, KIF11, SPCS3, ATP5PD, PRDX4, EPB41, TRIM33, SMC2, ACTN1, PFDN1, ITGA2, IAH1, HNRNPC, ANXA3, UBQLN1, SUPT16H, RPL13A, GSS, CIRBP, SGTB, RALY, TMED4, MOGS, FBXO22, STMN1, METAP1, SNCA, DDX50, COMMD1, PDXK, PA2G4, SWAP70, SRPK1, TPM1, CPSF1, ACAT2, APPL1, NCK2, TACC2, LARS2, NDUFA8, WDR47, MPP2, PKP2, PARVA, PLCB3, PDE6D, DBI, LDHB, ITIH4, ARPC5, UGDH, BCAT2, COASY, MRPL12, GSPT2, USP13, LSR, GSTK1, GID8, UAP1, GADD45GIP1, NUP93, HSPA9, MAP1LC3B, LIMD1, RABEP1, SUDS3, HSPA5, SERPINI1, EHMT1, NOSIP, GFUS, TIMM13, KRT14, MMS19, PPP2CA, IGFBP5, YBEY, FASTKD4, CHERP, FKBP5, NEBL, BZW2, CBR4, RAB3A, NT5DC1, QRSL1, CDC42EP4, MAPKAPK2, RPP25, MRPL1, SSBP1, MAP2, MRPL39, SNRPF, PPP1R2, XRCC4, ACAD9, PPP1R7, CTBP1, DDX20, NCALD, THUMPD1, MRPS26, MRPL47, TAGLN2, XRN2, ANXA2, MCM3, ASRGL1, CTTN, HSPB1, NDUFAF3, RPL13, TAX1BP3, ARIH1, MSH2, B2M, PABPN1, RBMX, HMGCS1, MANBA, SMU1, KDM3B, VDAC1, SNX3, MACROH2A1, FLYWCH2, AS3MT, SLTM, HSPA13, UBE2H, HDLBP, DHTKD1, KRI1, TFAM, STAG2, NOAZFP, TOE1, FXN, SYAP1, COPB2, SMC1A, AGPS, PRPF19, PDAP1, SSRP1, ASAH1, CDC26, TDP2, MED17, SUMO1, CCT2, IRF3, POLD2, SMAP2, SRM, EIF3C, PSMD8, CHMP2A, SDE2, CAPN2, SEC24C, LMNA, RANGAP1, SNX9, NUP155, FANCI, BOD1L1, THYN1, UQCRB, CIAO2A, BECN1, COG5, TBCA, GIT1, HAT1, RALYL, ALDOA, ARSB, FAM169A, CCAR1, NUCB1, PSAP, MACROH2A2, PPP1CC, SERF2, TIMM9, ILF3, PPP6R2, PCYOX1, DCTN6, MTAP, GNS, TXNDC9, H1-10, SGTA, L1TD1, SPAG7, DNASE2, BAIAP2L1, MDH2, MCCC2, ADSS2, PCBD1, THOC3, RPL28, VGF, KIF2C, TIMCC, GAA, HSP90AB1, AKR1A1, LANCL1, PPP1R12C, HNRNPH2, WASF1, CTSB, AK3, BUB3, CCT6A, RECQL, OSTM1, PRPS2, RAB21, RPL10, SCYL2, RACGAP1, HNRNPR, NIF3L1, TFCP2, KPNA1, ATP1B1, TRMT1, DDX19A, MRPS33, PRPSAP2, FBLL1, AHSA1, MRPL44, CUEDC2, COG2, RCC1, SRSF12, SOD1, SZRD1, H2BC18, CENPV, PURA, EIF3B, CRABP2, CHCHD3, NUP160, ENOPH1, PRPS1, PTK2, REPS1, RNPEP, UNC45A, AP1M1, CTSD, CCT4, TUBG1, ATP5F1A, H1-4, CAP1, RFC4, GSPT1, ANAPC1, PAWR, RPLP0, F11R, PCYOX1L, FAM221A, ENO2, GTF3C4, VCL, FHL1, CDH2, ETF1, GM2A, CZIB, EIF3E, NEFM, UMPS, ACTL6A, ARFGAP3, EXOSC5, HBG1, TP53I11, HSPA14, HDAC2, PDCD6IP, SMAD2, MIEN1, PPAT, MTRES1, SMC3, HNRNPD, NUP37, CTPS2, INPP5B, AK2, STAT1, SMAD4, FKBP3, SORD, WDR48, DNAJC19, GMPS, CSDE1, DNAAF10, SEC24A, LIMS1, TPM4, MEX3A, MAN2B1, TAGLN, ARPC1B, GALT, PGM1, PHPT1, SLC44A2, HTRA2, WDR75, NIPSNAP1, CETN2, ACADS, EHD4, ATP6V1G1, YTHDF1, DDX56, DPM1, FTH1, SDF2, SLC2A1, ACADVL, SNRNP40, NAV1, MIS18A, ASPH, WDFY1, DSG2, RWDD4, RPP30
